Gene lists read by software from the paper's tables and supplementary files (Rummagene). Names were converted to human gene symbols, whatever the organism studied; row order is not kept.

Genes (10): AKT1, APP, CASP3, CXCR4, EGFR, IL6, PTGS2, SRC, TNF, VEGFA
Column: dddt-18-1175.nxml-Table_2-Targets

Paper: PMC11032138
